Source: Rummagene, which extracts columns of genes from supplementary tables. Genes are given as human symbols even where the study used another organism, and not in the table's order.

Genes (8): CLDN1, CXCL1, CXCL2, LCN2, MUC2, OCLN, PIGR, TJP1
Column: SupplementaryFile1.docx-19-Human_symbol; SupplementaryFile1.docx-20-Human_symbol

Paper: PMC13690716
